Paper: PMC8606580
Gene lists read by software from the paper's tables and supplementary files (Rummagene). Names were converted to human gene symbols, whatever the organism studied; row order is not kept.

Column: Table_1.xls-stes_tcga_pub_clinical_data-Unnamed_33
Caption: patients, like age, gender, pathological stages, TNM stages, were all collected and summarized in **Table S1**  Click here for additional data file
Genes (6): C5, C2, C6, C7, C4A, C3

Column: Table_2.xls-univariateCox-gene
Caption: prognostic candidates with P < 0.01 as the cutoff ( Figures 1A, B and **Table S2**)  Click here for additional data file
Genes (662): TRDMT1, CBX8, IL10, SIRT3, ATAD2, EHMT2, ADORA2B, MBD2, GRHL1, PCGF1, BRWD3, JMJD4, FBXW7, NAT8, TNFRSF14, HIF3A, EZH2, CD276, KAT2B, CDK9, DNMT3B, KDM8, NAP1L1, BRD1, MBD5, NHS, NKX2-1, L3MBTL3, ASPNAT, PHF8, BAHCC1, BTLA, HDAC10, ASZ1, KDM3B, PRKAB1, DMTF1, STAT6, MLLT6, BRD8, MSL3, SUV39H1, RERE, ATP6V0C, PRDM14, SMARCD2, TET1, TAF1, RBBP7, RCOR3, SMC1B, CBX2, LRP6, ARNT2, CBX3, KDM1A, PHF20, SMARCE1, PRMT3, BCOR, THBS1, KAT6B, RELA, TDRD9, GFI1B, ATAD2B, ASF1A, PRDM9, RCOR2, DIMT1, NF2, CD80, HIRA, RNASE12, MBTD1, AREG, TGFB1, AIRE, NOC4L, SMC4, KDM5B, CHD1L, CDC73, RNF20, MPHOSPH8, ANGPT2, CTCF, SMYD1, MYC, JADE2, IL17A, PGLS, PHF21B, TDRD1, PHRF1, SMARCD3, SETD1A, NAA60, MRGBP, CHD5, TSC2, EPC2, CHD2, NPM1, DPF2, PHF6, UBE2A, CTLA4, PIWIL4, CHAF1A, LGALS9, DMAP1, VTCN1, DNMT3L, ING3, PYGO2, BRD7, MIER3, HIF1AN, MIDEAS, ARNT, ING5, PRMT8, INO80, RUVBL1, PHF19, SMC1A, LBR, CBX1, SCMH1, APC, WT1, PICK1, PRDM1, SUDS3, RING1, PHF21A, CXCL12, KDM3A, RBX1, PMP22, NAT14, MAP2K2, CSF2, YEATS4, IL13, CHD7, CD74, RUVBL2, TAF6L, NT5E, PHC3, KLRK1, FOS, JMJD8, CCL2, ALKBH1, DSCAM, MEN1, KMT2B, BRCA1, KDM4A, PRKAA1, ARID4A, BAZ2A, PTGER3, TAF9, KDM2A, CBX6, JADE1, GRN, SP100, NCOR1, HEMK1, TRIM24, TAF5L, KMT2D, SIN3B, CHD6, REL, PHF10, G2E3, PRMT2, SMC3, ASXL2, SIRT6, MECOM, BRPF1, CD274, BPTF, TNFRSF4, CD28, KDM4D, SMAD4, ALG10B, POLR2D, HDAC7, PRMT7, EIF3B, SFMBT2, PHF2, DPEP1, WNK1, ARG1, SMARCAD1, SMARCB1, ENG, TCF7L1, RPL7, HAT1, SP110, CIITA, CLOCK, PTGER2, PRMT5, SETD5, PSMB8, L3MBTL2, SMCHD1, HDAC6, TDO2, SETDB2, PWWP2A, MTF2, ZFP57, ENTPD1, EIF3A, ADO, BAZ1B, TDRD7, TYW5, PHF7, BRD4, TRERF1, NF1, RAI1, MLLT3, MYB, CDYL, MFGE8, UBE2E1, NAP1L3, RSF1, PRDM4, KRAS, TADA3, EDNRB, ZCWPW1, ARID1B, MYSM1, GATAD2A, BRCA2, NAP1L4, RPL7A, FLT4, SFMBT1, SETD6, MBD3, PRDM13, PLK1, PSMB9, GMEB2, SND1, SMARCA2, MTA3, NOS2, KIR3DL2, RNF2, JMJD1C, SMAD1, MGMT, CCL17, NAP1L5, NCOA3, ZMYND11, FXYD1, CARM1, CCL5, STAT4, TNFSF9, RPS7, CD40LG, BRWD1, VEGFA, PCGF6, DXO, PROC, TAF8, PPARGC1A, CD86, RPS6KA5, UBE2N, SMAD3, LTBR, IL2, LRP5, SLC25A15, TRIM33, TAPBP, MLLT1, RBM14, PRDM11, HMGN3, NELFA, DPEP2, PRMT6, ADORA1, CBX4, TTF1, CHMP4C, KDM5A, KDM4B, MBD1, TRIM28, PTEN, JAK3, YEATS2, VHL, MAP3K12, ARID2, ORC1, IDO2, TNFRSF9, CBX5, MAPK1, TAF10, DOT1L, TDRD5, SMYD5, PRDM2, SMARCA1, AURKC, BRD2, ADORA2A, DNAJC1, ZMYND8, JMJD7, PAXIP1, MAP2K1, SMARCC2, PRMT1, TDRD12, VDAC1, ARG2, TAF3, SIRT4, ING4, KMT2A, MIS18BP1, MAPK3, BTG3, STAT1, CD27, EPC1, ELP3, BRPF3, KMT2E, SMC2, PHB1, HMGN5, HDAC8, CCNT1, GMEB1, PRKAA2, RCOR1, HDAC2, MIER1, KDR, SMYD4, MBD6, SMYD2, TAP1, DICER1, SOCS6, KDM1B, EP300, RPL32, PDCD1, STAT3, PRDM10, SETD1B, STAT5A, VEGFB, SETDB1, MSH6, PHF14, PHC1, CD40, CHAF1B, PRDM15, CTCFL, KDM6A, DNAJC2, KDM2B, MYBL2, B2M, PRPF19, ASF1B, L3MBTL4, UHRF1, TERF2, IDO1, NAT9, HDAC5, RELB, CHMP2A, IRF4, HDAC4, SETD7, SLC38A1, ALKBH2, EZH1, MLLT10, PDCD1LG2, PCGF2, HSPBAP1, CSF3, CXCR4, PHC2, PRR14, KAT2A, AANAT, DIDO1, TDRD6, SATB2, TGFB2, CXXC1, GTF3C4, RAB33B, CHRAC1, KDM5C, TRIM66, CD70, TCF20, NSD1, TDRKH, MTA1, EIF6, TSC1, SMAD6, PHF20L1, DPF1, KMT2C, CHD4, CD8A, TGFB3, NCOR2, SAP18, SMARCA4, KDM6B, HR, EGFR, UHRF2, CD4, NFE2L2, LEF1, PCGF5, ING1, PAX5, ATRX, SNAPC4, SAT1, FOXP3, PHF1, RNF40, MBD4, PML, HDAC11, SETMAR, L3MBTL1, RPL9, SMYD3, PWWP2B, FBXL19, TAF5, DNMT1, CHD8, SAP130, KAT6A, USP22, PSMD1, SMNDC1, INTS12, NAT10, ALG13, SET, MYBL1, IL12A, SMARCC1, KAT5, KDM7A, PRDM8, EHMT1, ARRB1, HDAC1, CDC5L, CECR2, BAZ1A, RPS19, BRDT, HDAC3, AURKA, HLTF, PYGO1, DPEP3, TNRC18, SMN1, TADA1, PHF23, NFS1, CTNNB1, EPAS1, ICOS, CAPRIN2, ING2, SATB1, NPTXR, SHPRH, SETD3, KIF11, SATL1, HUWE1, KAT8, UBR7, POLR2B, SETD4, CCR4, BRD3, CREBBP, PIWIL2, STAT2, SUPT7L, SETD2, CHD9, PRDM5, KALRN, RAE1, SF3B3, SMARCD1, PRKAB2, NAP1L2, CHD3, UTY, NFKB1, HDGF, NFKB2, TAF12, TERF1, FBXO11, RBBP5, RPL23A, VEGFC, PSMB10, TDRD3, MEAF6, MR1, SMAD7, DNMT3A, MAEL, PHIP, FTO, SIRT1, TADA2A, PSMA3, CDYL2, CXCL10, HAVCR2, CHMP1B, JMJD6, BMI1, JAK2, SIN3A, ASH1L, LAG3, TAP2, CHD1, TCF3, ARID1A, ASXL1, MORF4L1, SUV39H2, RCC1, AURKB, FLT1, RNF17, KDM5D, TRAF7, GLYR1, KIR3DL1, PHF3, SMARCA5, CHMP5, PRDM16, KAT7, CHMP4B, UBE2I, MAP3K7, HMGA1, SENP3, SLC26A1, RBBP4, BAHD1, PRDM12, SCML2, JARID2, KDM4C, SMAD2, PADI4, ASXL3, EP400, SIRT7, HYAL1, PHF12, SNAI1, AKAP1, ARID4B, STAT5B, CBX7, TINAGL1, JAK1, JUN, ALKBH3, TCF19, RB1, SIRT5, SIRT2, HIF1A, DPF3, JADE3, ATF7IP, PBRM1, PRDM6, SUZ12, HDAC9, CCNT2, IL6, PHF13, MIER2, SP140, BAZ2B, SMARCAL1, PTPRC, IL4, TADA2B, TNFSF4, MTA2, EED, ASH2L, STK31, HMG20B, DEAF1, BRAF, UBE2B, RPS17, BRD9, MECP2, STK11, MMP9, HDGFL1, HELLS, EREG, UBE2V1
